Paper: PMC12432365
Source: Rummagene, which extracts columns of genes from supplementary tables. Genes are given as human symbols even where the study used another organism, and not in the table's order.

Column: mmc1.pdf-1-PL; mmc7.pdf-32-PL
Genes (11): MYB, GADD45G, MAPK1, CCND2, PDGFRA, PIK3R1, BRIP1, AKT3, SMAD4, MYCN, PIK3CA

Column: mmc1.pdf-1-NS; mmc7.pdf-32-NS
Genes (11): SHTN1, SIX1, WIF1, GRIN2A, PRKCB, FGFR2, GRM3, ATP2B3, GNAI1, FLT3, TERT

Column: mmc1.pdf-1-MB; mmc7.pdf-32-MB
Genes (9): HSD17B3, MAD1L1, ACSF3, SLC27A3, NTHL1, ACSF2, ELANE, ASPSCR1, ACADVL

Column: mmc1.pdf-1-IM; mmc7.pdf-32-IM
Genes (18): FAS, CD274, CREB1, BIRC3, CD86, COL1A1, IL21R, COL3A1, SELE, BCL3, REL, C1R, TNFAIP3, CCR4, TGFBR2, PDCD1, IL7R, CTLA4

Column: mmc6.xlsx-Sheet1-Unnamed_1
Genes (28): CXCL10, IDO1, CCL5, ITM2C, PDCD1, IL12RB2, IFNG, CD40, PMCH, DDX4, CD83, VSIR, B2M, CD1A, PRF1, CD2, CD4, CLEC4C, CD8A, GPR146, HLA-E, CMA1, EVI2B, CCL16, BTLA, KLRC1, CCL17, BACH2

Column: mmc6.xlsx-Sheet1-Unnamed_2
Genes (26): HLA-A, PLAT, LAG3, TBX21, LAIR2, KLRF1, CXCR3, CD58, CD1E, CD226, CD38, SELP, CD68, CD274, CD19, HSD17B11, LAMP3, VSIR, TPO, BANK1, MS4A2, GZMA, CXCL13, IFIT1, TMPRSS6, CCL22

Column: mmc6.xlsx-Sheet1-Unnamed_3
Genes (23): CCL1, GZMB, TPSAB1, THEMIS2, HLA-C, CD8B, CTLA4, CLEC5A, CD209, IFIT2, CCND1, CXCR5, CD160, BLK, CD70, TGFBR2, TAP1, AHR, KDM6B, LGALS9, CTSC, CD27, SMAD2

Column: mmc6.xlsx-Sheet1-Unnamed_4
Genes (18): CXCL10, GLYR1, IFIT3, CXCR6, CD244, STAT4, PDCD1LG2, MEGF9, LAPTM4B, LGMN, ICOSLG, CCL13, CYBB, CXCL2, CD28, IL3RA, BTLA, TNFRSF9

Column: mmc6.xlsx-Sheet1-Unnamed_5
Genes (16): FUCA1, GATA3, IRF7, CCL14, HLA-DQB1, SLAMF1, ICOS, TFRC, CD40LG, CD274, NECTIN3, MNDA, CD38, PLAUR, CXCL13, CD79A

Column: mmc6.xlsx-Sheet1-Unnamed_6
Genes (17): ISG20, IRF8, RNF145, HLA-DQB2, IL12RB2, CXCL9, TGFBR3, GPNMB, CD80, CD79B, IL26, NLRP12, ICOS, AIM2, CTLA4, TNFSF14, F5

Column: mmc6.xlsx-Sheet1-Unnamed_7
Genes (16): FCRL1, PDCD1LG2, IL11RA, LTA, PADI4, HAVCR2, MX1, TIGIT, NETO2, SLAMF1, HS3ST2, MMP7, GNLY, LILRA4, HLA-DQA2, TNFSF15

Column: mmc6.xlsx-Sheet1-Unnamed_8
Genes (16): TIGIT, ICAM1, MX2, TNFSF18, CCL11, ADAT2, PHEX, CSF2, LAG3, GZMB, FCRL3, SELL, LGMN, TNFRSF18, KLRD1, HLA-DQA1

Column: mmc6.xlsx-Sheet1-Unnamed_9
Genes (15): TNFRSF25, CD70, HVCN1, LAIR1, IRF4, TNFSF4, RSAD2, CHST2, PLD4, MMP9, IFNG, MX2, IL4I1, HLA-A, TRANK1

Column: mmc6.xlsx-Sheet1-Unnamed_10
Genes (14): HLA-DMA, PTCRA, CXCL9, RALGPS2, TNFRSF4, PRKCQ, IL33, IL12A, TNFSF10, TIGIT, CTLA4, TNFSF8, TM4SF19, TNFSF9

Column: mmc6.xlsx-Sheet1-Unnamed_11
Genes (9): TNFRSF8, FCRL5, HLA-DOB, ANXA1, CXCL12, NFE2L3, ICOSLG, IL12B, TNFSF9

Column: mmc6.xlsx-Sheet1-Unnamed_12
Genes (8): TLR2, TNFRSF9, IRF1, KIR3DL1, SIRPG, HLA-DRB1, CXCL10, LIMA1

Column: mmc6.xlsx-Sheet1-Unnamed_13
Genes (8): LPXN, HFE, PRF1, CD86, TNFSF14, BMPER, PLA2G2D, IL1R2

Column: mmc6.xlsx-Sheet1-Unnamed_14
Genes (7): BMP8A, STAT1, HLA-B, ITGA2, PDCD1, ICOS, IL2RG

Column: mmc6.xlsx-Sheet1-Unnamed_15
Genes (7): LAIR1, MX1, HLA-DRB5, HSDL2, CCL5, CXCL11, TBX21

Column: mmc6.xlsx-Sheet1-Unnamed_16
Genes (6): TNFRSF8, HMOX1, IL21R, LCK, HLA-DOA, HTATIP2

Column: mmc6.xlsx-Sheet1-Unnamed_17
Genes (6): HLA-DPB1, IL17B, CD276, TNFSF15, TRAF3IP3, FKBP1A

Column: mmc6.xlsx-Sheet1-Unnamed_18
Genes (6): TNFRSF9, TNFRSF14, HLA-DRA, CD86, TIRAP, TIGIT

Column: mmc6.xlsx-Sheet1-Unnamed_19
Genes (5): CCR8, IL33, ILF2, IDO2, MAL

Column: mmc6.xlsx-Sheet1-Unnamed_20
Genes (5): LTA, PTGES, CX3CR1, LILRB1, CD276

Column: mmc6.xlsx-Sheet1-Unnamed_21
Genes (6): HLA-F, CCR8, SLC35F2, CD40, DOK2, TNFRSF12A

Column: mmc6.xlsx-Sheet1-Unnamed_22
Genes (6): IL21R, HLA-G, TNFSF12, SCARB1, TNFRSF4, CD6

Column: mmc6.xlsx-Sheet1-Unnamed_23
Genes (6): AHCYL1, PAG1, HLA-DMB, TNFSF14, CD14, CSF3

Column: mmc6.xlsx-Sheet1-Unnamed_24
Genes (6): HLA-DPA1, BLNK, TNFSF4, HHLA2, LAX1, SOCS2

Column: mmc6.xlsx-Sheet1-Unnamed_25
Genes (5): ETV7, IFIT3, BMP3, PLEK, CD244

Column: mmc6.xlsx-Sheet1-Unnamed_26
Genes (5): BCL2L1, CX3CL1, CD274, RETNLB, PIK3CD

Column: mmc6.xlsx-Sheet1-Unnamed_27
Genes (5): SLAMF1, HAVCR2, BMP5, RRAGB, IFIT2

Column: mmc6.xlsx-Sheet1-Unnamed_28
Genes (5): CD27, CXCR2, XCL1, ISG15, ACSL4

Column: mmc6.xlsx-Sheet1-Unnamed_29
Genes (5): GPR171, BTLA, OAS2, CHRNA6, TNFRSF10D

Column: mmc6.xlsx-Sheet1-Unnamed_30
Genes (5): XCL2, LGALS9, BATF, BMP2, REL

Column: mmc6.xlsx-Sheet1-Unnamed_31
Genes (5): LAX1, CXCL14, TMIGD2, OAS3, TBX21

Column: mmc6.xlsx-Sheet1-Unnamed_32
Genes (5): CD2, ADPRH, CD28, CD44, CCL28

Column: mmc6.xlsx-Sheet1-Unnamed_33
Genes (5): TNFRSF4, CD48, CD53, PPARG, CXCL3

Column: mmc6.xlsx-Sheet1-Unnamed_34
Genes (5): BST2, BMP6, ANKRD10, KLHL6, TNFRSF25

Column: mmc6.xlsx-Sheet1-Unnamed_35
Genes (5): SLAMF6, CD274, OAS1, CCL21, CD40LG

Column: mmc6.xlsx-Sheet1-Unnamed_36
Genes (5): ADORA2A, NOX1, CXCL9, CASP1, CD40

Column: mmc6.xlsx-Sheet1-Unnamed_37
Genes (5): LY75, SIT1, VTCN1, PLA2G2A, CCL23

Column: mmc6.xlsx-Sheet1-Unnamed_38
Genes (5): CD160, TNFRSF4, IFIT1, NPTN, IL6

Column: mmc6.xlsx-Sheet1-Unnamed_39
Genes (5): SSTR3, IFITM3, CD44, TNFRSF18, CD79A

Column: mmc6.xlsx-Sheet1-Unnamed_40
Genes (5): IL17RD, TNFSF18, GRSF1, IL1RN, CD247
